Paper: PMC8971562
Gene lists read by software from the paper's tables and supplementary files (Rummagene). Names were converted to human gene symbols, whatever the organism studied; row order is not kept.

Column: JEV2-11-e12209-s010.docx-0-Molecular_ID
Caption: This 42‐protein panel and paired antibodies for EV expression array were listed in Table **S1**  Supporting Information  Click here for additional data file
Genes (34): ARG1 CD163 CD19 CD274 CD276 CD34 CD4 CD40LG CD47 CD63 CD80 CD81 CD86 CD8A CD9 CMTM4 CTLA4 EGFR ERBB2 ERBB3 FGF2 FGFR2 FLT1 FN1 FOXP3 HLA-G ICOS IDO1 KDR NCAM1 PDCD1LG2 TACSTD2 TIGIT TNFRSF9
